Source: Rummagene, which extracts columns of genes from supplementary tables. Genes are given as human symbols even where the study used another organism, and not in the table's order.

Genes (13): SLC7A5, FEN1, SLC35A4, CHAC1, ATF4, AEN, MYC, NOP2, SOX4, SESN2, PCBP1, EIF3F, SLC7A11
Column: supp_076885.120_Supplemental_Table_1.xlsx-halflives_aug2020-Gene
Caption: Supplemental Material

Paper: PMC7901842
